Paper: PMC8056568
Gene lists read by software from the paper's tables and supplementary files (Rummagene). Names were converted to human gene symbols, whatever the organism studied; row order is not kept.

Column: 10020_2021_Article_281.nxml--Gene_name
Caption: Complex Component cause an autosomal dominant form of mPD whereas mutations in PRKN (Parkin), PINK**1**  Monogenic traits of Parkinson’s diseaseSNCAPOLGVPS35DNAJC13LRRK2PRKNPINK1PARK7ATP13A2FBXO7PLA2G6DNAJC6SYNJ1VPS13CGBA
Genes (15): VPS13C, FBXO7, GBA1, SYNJ1, VPS35, PLA2G6, SNCA, POLG, DNAJC13, DNAJC6, LRRK2, ATP13A2, PARK7, PINK1, PRKN
